Paper: PMC7832432
Gene lists read by software from the paper's tables and supplementary files (Rummagene). Names were converted to human gene symbols, whatever the organism studied; row order is not kept.

Column: fonc-10-595613.nxml--Target
Caption: are nowadays numerous mAbs to treat various types of cancers, with numbers rapidly increasing (**Table 3**)  List of common monoclonal antibody (mAb) therapies (27, 37–40)HER2EGFRVEGFRVEGFCD-20CD-22CD-52CD-33CD-30CD19/CD3CD38CTLA-4PD-1PD-L1RANKLGD2PDGFRSLAMF7
Genes (10): KDR, VEGFA, CD38, CD274, EGFR, PDGFRB, TNFSF11, CTLA4, ERBB2, SLAMF7
